Source: Rummagene, which extracts columns of genes from supplementary tables. Genes are given as human symbols even where the study used another organism, and not in the table's order.

Genes (6): CCL2, CCL5, IL6, CCL3, IL10, IL4
Column: 12035_2024_Article_4670.nxml-Table_1-Unnamed_0

Paper: PMC11953135
